Gene lists read by software from the paper's tables and supplementary files (Rummagene). Names were converted to human gene symbols, whatever the organism studied; row order is not kept.

Genes (13): AR BRCA1 CDK12 ERBB2 FANCL FLT1 KDR MRE11 NF1 PDGFRA RAD50 RHOA TSC1
Column: Supplementary_Data.pdf-0-ABRAXAS1

Genes (13): ARAF BRCA2 CDKN2A ESR1 FGF19 FLT4 KIT MSH2 NF2 PGR RAD51B ROS1 TSC2
Column: Supplementary_Data.pdf-0-AKT1

Genes (13): ARID1A BRIP1 CHEK1 ESR2 FGFR1 HOXB13 KRAS MSH6 NARS1 PIK3CA RAD51C SDHB VHL
Column: Supplementary_Data.pdf-0-AKT2

Genes (12): BMPR1A C10orf71 CHEK2 EZH2 FGFR2 HRAS MAP2K1 MTAP NTRK1 PMS2 RAD51D SDHC
Column: Supplementary_Data.pdf-0-AKT3

Genes (12): B2M CCNE1 CTNNB1 FANCA FGFR3 IDH1 MDM2 MTOR NTRK2 POLD1 RAD54B SDHD
Column: Supplementary_Data.pdf-0-ALK

Genes (12): BAP1 CDH1 EGFR FANCC FGFR4 IDH2 MDM4 MUTYH NTRK3 POLE RAD54L SMAD4
Column: Supplementary_Data.pdf-0-APC

Genes (12): BARD1 CDK4 EMSY FANCD2 FH JAK1 MET MYC PALB2 PPP2R2A RB1 STK11
Column: Supplementary_Data.pdf-0-ATM

Genes (12): BRAF CDK6 EPCAM FANCI FLCN JAK2 MLH1 NBN PBRM1 PTEN RET TP53
Column: Supplementary_Data.pdf-0-ATR

Paper: PMC11369853
